Source: Rummagene, which extracts columns of genes from supplementary tables. Genes are given as human symbols even where the study used another organism, and not in the table's order.

Genes (32): ZC3H10, PPRC1, RBM6, G3BP2, SRP54, HNRNPR, ESRP2, SRSF9, SRSF1, HNRNPA1L2, RBM45, FXR2, RBM4, HNRNPAB, SRSF10, HNRNPK, RBM46, SRSF6, UBL3, SAMD4A, KHDRBS3, PCBP1, ENOX1, SRSF2, HNRNPA2B1, HNRNPA1, RSF1, SRSF7, PCBP2, PABPC1, RBM8A, FUS
Column: pone.0142342.s002.xlsx-Comparison_with_RNAcompete-Unnamed_4
Caption: application of the GRAFFER to human led to the prediction of 49 significant motifs (**S2 Table**)  GRAFFER motifs predicted based on a co-expression graph of human.List of 49 significant GRAFFER motifs predicted for Human.(XLSX)  Click here for additional data file

Paper: PMC4631447
